Paper: PMC6908929
Gene lists read by software from the paper's tables and supplementary files (Rummagene). Names were converted to human gene symbols, whatever the organism studied; row order is not kept.

Column: or-43-01-0133.nxml--Gene_symbol
Caption: of cytokinesis 1 (PRC1) at degree=38, and kinesin family member 4A (KIF4A) at degree=38 (**Table II**)  Top ten hub genes with higher degree of connectivityCCNB1CCNA2CCNB2NCAPGPBKNUSAP1AURKAZWINTPRC1KIF4A
Genes (10): AURKA, CCNB1, PBK, PRC1, ZWINT, CCNB2, CCNA2, KIF4A, NUSAP1, NCAPG
